Gene lists read by software from the paper's tables and supplementary files (Rummagene). Names were converted to human gene symbols, whatever the organism studied; row order is not kept.

Genes (8): ALB, CPS1, CYP1A2, CYP1B1, CYP2E1, GAPDH, HNF4A, UGT1A1
Column: DataSheet1.docx-0-Gene
Caption: Click here for additional data file

Paper: PMC10679743
